Paper: PMC12494623
Source: Rummagene, which extracts columns of genes from supplementary tables. Genes are given as human symbols even where the study used another organism, and not in the table's order.

Column: 10792_2025_3783_MOESM2_ESM.xlsx-Graphical-Gene_Names
Genes (67): POTEE, EHD4, CYP39A1, IQSEC1, CAPZA2, SCG5, CRYAA, VCP, LOXL2, PTGES3L, RHBDD2, LOX, AGPAT1, FUT2, SCG2, SOX5, MSANTD4, CACNA1A, ADK, CCDC83, ENDOV, ACTBL2, HSPB6, LOXL1, CFTR, ANK2, TMEM59L, ZNF24, CCDC47, PSIP1, STMN4, ANKRD6, PALM2AKAP2, BTBD6, SOD3, RSKR, EEF2, TBC1D9B, S100A2, MAPK8IP3, SEMA6A, IL6R, VIM, SELE, ANXA10, TOB2, DBNDD1, POMP, BBS10, LGSN, HYOU1, PHGDH, GLI3, CLTCL1, DGCR2, VAV2, PCDHB6, RNF150, CDH5, SERPINH1, LOXL3, PDK4, CLTC, AUP1, RBMS3, ME1, TMEM9B
